Gene lists read by software from the paper's tables and supplementary files (Rummagene). Names were converted to human gene symbols, whatever the organism studied; row order is not kept.

Genes (20): ARID1B, BCL2L11, BCR, BRCA2, BTRC, CSNK1A1, CSNK1G1, CSNK1G2, EVC, GRK3, GSK3B, IDH2, KRAS, MSH3, NOTCH2, PTCH1, RB1, RSF1, SMURF1, TSC2
Column: 12885_2019_6043_MOESM3_ESM.xlsx-RNA_variant_BRAIN-Gene
Caption: In addition to the previous findings on GRM **3**  List of RNA mutational variants identified in each sample. (XLSX 13 kb)

Genes (35): ARRB1, BOC, CCND2, CDON, CSNK1A1, CSNK1E, CSNK1G1, CUL3, DDR2, ERBB3, EVC, EVC2, GLI2, GLI3, GNAS, GPR161, GRK2, HLA-A, HLA-C, JAK3, KIF7, KRAS, MAF, MGA, NCOR1, NOTCH2, RSF1, RXRA, SMARCB1, SMURF2, SPOP, SUFU, TP53, TSC2, ZFHX3
Column: 12885_2019_6043_MOESM3_ESM.xlsx-RNA_variant_HEAD-Gene
Caption: In addition to the previous findings on GRM **3**  List of RNA mutational variants identified in each sample. (XLSX 13 kb)

Genes (7): BCR, FGFR2, HLA-A, MYC, NTRK3, PTCH1, SPEN
Column: 12885_2019_6043_MOESM3_ESM.xlsx-RNA_variant_INTERSECTION-Gene; 12885_2019_Article_6043.nxml--Gene
Caption: In addition to the previous findings on GRM **3**  List of RNA mutational variants identified in each sample. (XLSX 13 kb)

Genes (73): ABL1, ARID1B, ARRB1, AURKB, BCL2, BCL2L11, BCR, BOC, BRCA2, BTRC, CCND1, CCND2, CDON, CSNK1A1, CSNK1E, CSNK1G1, CSNK1G2, CTNNB1, CUL3, DDR2, ERBB3, ETS1, ETV5, EVC, EVC2, FGFR2, FLG, GATA4, GLI2, GLI3, GNAS, GPR161, GRK2, GRK3, GRM3, GSK3B, HLA-A, HLA-C, IDH2, IKBKE, JAK3, KIF7, KRAS, MAF, MGA, MSH3, MYC, NCOR1, NOTCH2, NTRK3, PAX3, PHOX2B, PIK3CG, PTCH1, RB1, RET, ROS1, RSF1, RXRA, SETBP1, SETD2, SLC26A3, SLIT2, SLX4, SMARCB1, SMURF1, SMURF2, SPEN, SPOP, SUFU, TP53, TSC2, ZFHX3
Column: 12885_2019_6043_MOESM2_ESM.xlsx-Sheet1-Gene
Caption: Gene expression data demonstrated that ten genes (i.e. SMARCB1, SMURF1, SMURF**2**)  Quantitative Gene Expression differences between samples. (XLSX 10 kb)

Genes (34): ABL1, ARID1B, BCL2L11, BCR, CTNNB1, CTRC, ERBB3, ETS1, ETV5, FLG, GATA4, GNAS, GRM3, HLA-A, HLA-C, IKBKE, JAK3, MKI67, MSH3, NCOR1, NTRK3, PAX3, PHOX2B, PIK3CG, RET, ROS1, RSF1, SETBP1, SETD2, SLC26A3, SLIT2, SLX4, TSC2, ZFHX3
Column: 12885_2019_6043_MOESM1_ESM.xlsx-HEAD_ONLY-Gene
Caption: sample. We also identified a mutation on the marker of proliferation Ki 67 (MIK67 A**1**)  List of DNA mutations identified in each sample. (XLSX 22 kb)

Genes (6): AURKB, FLG, HLA-C, MAF, NOTCH2, SPEN
Column: 12885_2019_6043_MOESM1_ESM.xlsx-BRAIN_ONLY-Gene
Caption: sample. We also identified a mutation on the marker of proliferation Ki 67 (MIK67 A**1**)  List of DNA mutations identified in each sample. (XLSX 22 kb)

Paper: PMC6704572
